Source: Rummagene, which extracts columns of genes from supplementary tables. Genes are given as human symbols even where the study used another organism, and not in the table's order.

Genes (5): LOXL4 CTAG2 IRF1 SKAP1 H3-3B
Column: v1.xml-Table_1-Name

Paper: PMC4860130
